Source: Rummagene, which extracts columns of genes from supplementary tables. Genes are given as human symbols even where the study used another organism, and not in the table's order.

Genes (2204): A1BG, A4GALT, AASS, ABCA10, ABCA6, ABCA7, ABCA8, ABCA9, ABCC10, ABCC3, ABCC4, ABHD2, ABO, ABTB1, ACACA, ACACB, ACAD11, ACADVL, ACAP3, ACCS, ACHE, ACIN1, ACKR3, ACLY, ACOT11, ACOX2, ACSF2, ACSL3, ACSM1, ACSM3, ACSS3, ACTA1, ACTA2, ACTC1, ACTG2, ACVRL1, ADA, ADAM10, ADAM19, ADAM28, ADAM33, ADAMTS1, ADAMTS10, ADAMTS2, ADAMTS4, ADAMTS8, ADAMTS9, ADAMTSL4, ADAMTSL5, ADAT2, ADCY3, ADCY4, ADCY5, ADD3, ADGRA2, ADGRB1, ADGRB2, ADGRD1, ADH1B, ADHFE1, ADM2, ADM5, ADPRHL1, ADRA1A, ADRA1D, ADRA2C, ADRB1, ADRB2, AEBP1, AFAP1L2, AGA, AGAP4, AGAP5, AGAP6, AGAP9, AGER, AGPAT4, AGR2, AGR3, AHDC1, AHI1, AHNAK2, AIFM2, AJUBA, AKAP12, AKAP17A, AKAP19, AKAP8L, AKR1B1, AKR1C1, AKR1C2, ALCAM, ALDH1A2, ALDH1A3, ALDH3B2, ALDH6A1, ALG14, ALKAL2, ALPK1, ALS2CL, AMACR, AMIGO2, AMPD2, AMT, AMY2B, ANAPC4, ANGPT1, ANGPTL1, ANGPTL4, ANK2, ANKDD1A, ANKRD10, ANKRD13D, ANKRD22, ANKRD23, ANKRD35, ANKRD36, ANKRD36B, ANKRD53, ANKRD65, ANKZF1, ANO1, ANO4, ANO9, ANXA2, ANXA8, AOC3, AOPEP, AOX1, AP1G2, AP1M2, AP1S1, APBB1, APBB3, APLP2, APOBEC3C, APOBEC3D, APOBEC3G, APOC1, APOE, APOF, AQP1, AQP11, ARAP3, ARF6, ARFGAP1, ARFGEF3, ARGLU1, ARHGAP10, ARHGAP23, ARHGAP27, ARHGAP33, ARHGAP4, ARHGAP40, ARHGEF1, ARHGEF10L, ARHGEF15, ARHGEF17, ARHGEF19, ARHGEF2, ARHGEF25, ARHGEF26, ARHGEF28, ARHGEF4, ARHGEF40, ARID5A, ARK2C, ARL10, ARL17A, ARL4D, ARL6IP1, ARMCX1, ARMCX4, ARRDC2, ASB2, ASCL2, ASIC3, ASPA, ASPHD1, ASXL1, ATAD3B, ATAD3C, ATG16L2, ATG4B, ATOH8, ATP1A2, ATP1B2, ATP2A3, ATP2B4, ATP2C1, ATP6AP1, ATP6V0E2, ATP6V1C2, ATP6V1G1, ATXN7L2, AUTS2, AVIL, AVPI1, AXL, B3GAT1, B3GNT8, B3GNT9, B4GALNT1, BAMBI, BBS5, BCAM, BCL11A, BCL6, BCO2, BDH2, BDKRB2, BEGAIN, BEND4, BEND5, BEST1, BEX1, BGLAP, BHLHA15, BHMT2, BIK, BIRC5, BMAL1, BMERB1, BMP1, BMP4, BMP5, BMPR1B, BNIPL, BOC, BOLA2B, BPIFB2, BRI3BP, BRICD5, BRSK1, BTAF1, BTBD19, BTD, BTN2A1, BTNL9, C11orf96, C12orf75, C16orf89, C1QL1, C1QTNF1, C1QTNF12, C1QTNF4, C1S, C1orf116, C1orf159, C1orf162, C1orf53, C2, C2orf72, C2orf92, C3orf18, C7, C8orf88, C9orf152, CA14, CA3, CA4, CABP1, CABYR, CACHD1, CACNA1C, CACNA1H, CACNB1, CADM1, CALHM2, CALML6, CALR, CAMK1G, CAMK2B, CAMK2G, CAMKK2, CAND2, CANT1, CANX, CAPN10, CAPN12, CAPN3, CAPN6, CAPN8, CAPRIN2, CARTPT, CASP1, CASQ1, CATSPER2, CATSPERH, CAV1, CAV2, CAVIN1, CAVIN3, CBS, CBX7, CCDC136, CCDC14, CCDC146, CCDC17, CCDC178, CCDC180, CCDC200, CCDC3, CCDC47, CCDC66, CCDC68, CCDC69, CCDC8, CCDC80, CCDC82, CCDC88A, CCDC93, CCDC9B, CCK, CCL14, CCL18, CCL23, CCN4, CCN5, CCNB1, CCND2, CCNI2, CCNL1, CCNL2, CCR10, CD200, CD24, CD248, CD40, CDC20, CDC25B, CDC50B, CDH1, CDH19, CDH23, CDH24, CDHR1, CDK10, CDK11A, CDK18, CDK3, CDKN1C, CDRT4, CDS1, CEACAM19, CEBPB, CEBPD, CEL, CELF6, CENATAC, CENPF, CENPM, CENPT, CEP164, CEP95, CERK, CERS4, CES1, CES4A, CFAP44, CFAP70, CFAP91, CFD, CFH, CFLAR, CGB7, CGREF1, CHIT1, CHKB, CHMP4C, CHP2, CHRD, CHRDL1, CHST15, CHST2, CHST3, CIBAR1, CKM, CLASRP, CLCN3, CLCN6, CLDN11, CLDN15, CLDN3, CLDN4, CLDN5, CLDN7, CLDN8, CLEC1A, CLEC2B, CLEC2D, CLEC3B, CLGN, CLHC1, CLIC6, CLIP2, CLIP3, CLIP4, CLK1, CLK2, CLK4, CLMB, CLMP, CLPS, CLU, CLXN, CMTM4, CMYA5, CNN1, CNN2, CNRIP1, CNTFR, CNTNAP1, CNTNAP2, CNTNAP3B, COL10A1, COL13A1, COL14A1, COL16A1, COL17A1, COL18A1, COL21A1, COL23A1, COL27A1, COL4A2, COL4A3, COL4A4, COL4A5, COL4A6, COL5A1, COL5A2, COL5A3, COL6A1, COL6A2, COL6A3, COL7A1, COL9A1, COL9A2, COLEC12, COLQ, COMP, COPZ2, COQ10A, CORO2A, CORO2B, CORO6, CORO7, COX4I2, COXFA4L2, COXFA4L3, CPA6, CPAMD8, CPAP, CPEB1, CPLX1, CPLX3, CPNE5, CPNE6, CPT1C, CRABP2, CRB3, CREB3L1, CREB3L4, CRIP3, CRISP3, CRISPLD2, CRMP1, CROCC, CRYAB, CRYGS, CSAD, CSDC2, CSF1, CSF3R, CSPG4, CSRP1, CSRP2, CST2, CSTA, CTC1, CTF1, CTIF, CTNND2, CTRB1, CTTNBP2, CUL9, CWC25, CXCL10, CXCL11, CXCL14, CXCL17, CXCL2, CXCL9, CXXC1, CYB5A, CYB5R2, CYBA, CYGB, CYP27A1, CYP2D6, CYP2D7, CYP2E1, CYP2J2, CYP39A1, CYP3A5, CYP4B1, CYP4F12, CYP4F22, CYTL1, DAAM2, DAB2IP, DACT3, DAPL1, DBF4B, DBNDD1, DBNDD2, DCHS1, DCN, DCST2, DCUN1D4, DDAH1, DDB2, DDIT4, DDR2, DDX11, DDX17, DDX3Y, DEFB1, DEGS1, DENND2A, DENND2B, DENND3, DENND4B, DES, DGCR8, DGKA, DGKH, DGLUCY, DHCR24, DHCR7, DHDH, DHRS7, DHX35, DIPK2B, DKK3, DLC1, DLEC1, DLG4, DLK2, DLL1, DLX1, DMD, DMKN, DMPK, DMTF1, DNAAF9, DNAH1, DNAH5, DNAJB5, DNASE2B, DNHD1, DNM1, DOC2A, DOCK6, DOK4, DONSON, DOP1A, DOP1B, DPH1, DPH7, DPP4, DPT, DPY19L2, DPYS, DPYSL3, DRC11, DSC2, DSE, DSG2, DSP, DST, DTNA, DTX3, DTX4, DUOX1, DUOX2, DUOXA1, DUS3L, DUSP15, DYNLT2, DZIP1, DZIP1L, EBF4, ECHDC2, ECHS1, ECM1, ECRG4, EDA2R, EDN3, EDNRA, EDNRB, EEF2, EFEMP1, EFEMP2, EFHC1, EFHD1, EFNB1, EFS, EGFL7, EGFL8, EGFLAM, EHBP1L1, EHD2, EIF2AK1, ELANE, ELAPOR1, ELF4, ELL3, ELN, ELOVL2, ELOVL7, EMB, EME2, EMILIN1, EMILIN3, EML3, EMP3, ENDOD1, ENG, ENGASE, ENO2, ENO3, ENPP5, ENTPD5, EOGT, EPAS1, EPB41L2, EPB41L3, EPB41L4B, EPCAM, EPHA10, EPHA2, EPOR, EPS8, ERGIC1, ERN2, ERP29, ERRFI1, ESAM, ETNK2, ETS2, ETV4, EVA1B, EVA1C, EVC2, EXD3, EXOC3L4, EYA1, EYA4, EZH1, F10, F2RL1, F5, FABP3, FABP4, FABP5, FADS2, FADS3, FAIM2, FAM107A, FAM117B, FAM124A, FAM153A, FAM156A, FAM156B, FAM162B, FAM174B, FAM184A, FAM193B, FAM20A, FAM219A, FAM222A, FAM229A, FAM3B, FAM3D, FASN, FAT2, FAXDC2, FBF1, FBLN1, FBLN5, FBP1, FBXL2, FBXL22, FBXL7, FBXO17, FBXO2, FBXO25, FCGR2C, FCHSD1, FERMT2, FES, FEV, FEZ1, FFAR2, FGD2, FGF10, FGF13, FGF17, FGF2, FGF7, FGFR1, FGFR2, FGFR4, FGR, FHIP2B, FHL1, FHL2, FHL5, FHOD1, FHOD3, FLCN, FLNA, FLNC, FLRT2, FLRT3, FLT3LG, FLT4, FMO2, FN1, FNBP4, FNDC10, FOLH1, FOSB, FOSL2, FOXA1, FOXD1, FOXF1, FOXF2, FOXRED2, FRMD6, FST, FSTL3, FTCD, FUCA1, FXYD1, FXYD6, FYN, G0S2, G3BP2, GABBR1, GABRB3, GABRE, GABRG3, GAL, GALNT1, GALNT15, GALNT3, GALNT7, GAS1, GAS6, GAS7, GATA3, GATA5, GATM, GBA2, GBGT1, GBP1, GBP2, GCNT1, GDF15, GDPD1, GDPD3, GEM, GFPT1, GFPT2, GGA2, GGA3, GGCT, GGT1, GGT6, GIPR, GJA1, GJA4, GJB1, GJB5, GJC1, GLDN, GLI1, GLI2, GLIS1, GLIS2, GLIS3, GLO1, GLT8D2, GLYATL1, GMDS, GNAO1, GNAZ, GNB3, GNE, GNG11, GNPNAT1, GNRH1, GOLGA6L4, GOLGA6L9, GOLGA8A, GOLGA8B, GOLGA8N, GOLM1, GON4L, GPC1, GPM6B, GPR153, GPR160, GPR161, GPR162, GPR17, GPR173, GPR35, GPR87, GPRASP1, GPRC5B, GPT, GPX2, GPX3, GRIA3, GRIK5, GRK5, GSDMB, GSDMD, GSTM1, GSTM2, GSTM4, GSTM5, GSTP1, GSTT2B, GSTZ1, GTF2IRD2B, GTPBP2, GYPC, H2AC17, H2AC19, H2AC25, H2AJ, H2BC12, H2BC12L, H3C10, H4C11, H4C8, HAAO, HACD1, HACD2, HACD3, HAND2, HAPLN2, HBA1, HBA2, HBB, HCN3, HDAC10, HDAC6, HDAC7, HDC, HECTD2, HEXD, HIC1, HIF3A, HIGD1B, HK2, HLF, HMCN2, HMGB3, HNRNPH1, HNRNPU, HOXA2, HOXB13, HOXB2, HOXB3, HOXC4, HOXC6, HOXD10, HOXD11, HOXD13, HOXD4, HOXD9, HPD, HPN, HR, HS3ST3A1, HSD11B1, HSD17B3, HSF4, HSPA12A, HSPA5, HSPB2, HSPB6, HSPB7, HSPB8, HSPE1-MOB4, HSPG2, HYAL1, ICA1L, ICAM3, ID1, ID3, ID4, IDH1, IDS, IER3, IER5L, IFFO1, IFI16, IFI27L2, IFITM2, IGF1, IGF2, IGFBP4, IGFBP5, IGFBP6, IGHMBP2, IGSF9B, IKBKB, IL11RA, IL17RE, IL18R1, IL33R, IL4R, ILDR1, INAFM1, INAVA, INHA, INKA1, INMT, INPP1, INPP5B, INPP5D, INPP5E, INPPL1, INSM1, INSYN1, INTS3, INTS6L, INTU, IP6K3, IQANK1, IQCJ-SCHIP1, IQGAP2, IRAG1, IRAK3, ISL1, ISL2, ISYNA1, ITGA1, ITGA10, ITGA3, ITGA5, ITGA7, ITGA8, ITGB1BP2, ITGB3, ITGB4, ITIH4, ITIH5, JAG2, JAZF1, JMJD7-PLA2G4B, JPH2, JPH4, JPT1, KANK1, KANK2, KANK3, KANSL3, KAT2A, KCNAB1, KCNAB3, KCNE3, KCNH2, KCNIP2, KCNIP3, KCNJ11, KCNJ8, KCNMA1, KCNMB1, KCNN2, KCNQ4, KCTD17, KDELR2, KDELR3, KDM5D, KDR, KHDC4, KIAA0513, KIAA1614, KIAA1755, KIF7, KIFC2, KIFC3, KIRREL1, KIT, KLC1, KLF2, KLF8, KLHDC1, KLHL17, KLHL29, KLHL3, KLK12, KLK15, KLK3, KLK4, KMT5C, KNTC1, KRABD1, KRABD3, KRT13, KRT14, KRT15, KRT16, KRT17, KRT18, KRT23, KRT4, KRT5, KRT7, KRT8, KSR1, L1CAM, L3HYPDH, L3MBTL1, L3MBTL4, LAMA2, LAMA3, LAMA4, LAMA5, LAMB1, LAMB2, LAMB3, LAMP2, LAT, LAYN, LCAT, LCLAT1, LCN10, LCN6, LCNL1, LCP1, LDB2, LDB3, LDLRAD2, LEAP2, LENG8, LENG9, LFNG, LGALS1, LGALS4, LGALS7B, LGI4, LGR6, LHFPL2, LIME1, LIMS2, LIPE, LMAN1L, LMBR1L, LMNB1, LMO3, LMOD1, LMTK1, LOXL3, LPAR1, LPAR6, LPCAT4, LPIN1, LPIN3, LRBA, LRFN4, LRIG1, LRP11, LRP4, LRRC32, LRRC4B, LRRC8E, LRRN1, LSMEM1, LSR, LTB4R, LTB4R2, LTBP3, LTBP4, LUC7L, LUC7L2, LUC7L3, LURAP1, LUZP2, LY6D, LY6G5B, LY6G6D, LYNX1, LYPLA1, LYSMD4, LYVE1, LYZ, LZTR1, MACIR, MAFK, MAGED1, MAGED4B, MAL, MAL2, MAMDC2, MAMDC4, MAMLD1, MAN2C1, MANEAL, MAP1A, MAP1B, MAP2K6, MAP3K12, MAP3K14, MAP3K6, MAP3K8, MAP7, MAPK15, MAPK7, MAPK8IP3, MAPKBP1, MARCKSL1, MARVELD1, MARVELD2, MASP1, MAST2, MATCAP1, MATK, MATN2, MAZ, MB, MBOAT1, MBOAT2, MC1R, MCAM, MCC, MCCC2, MDM4, ME3, MECOM, MEF2B, MEGF6, MEIS1, MEIS2, MESP1, METTL17, MFAP4, MFGE8, MGP, MGST2, MIB2, MICAL1, MICAL3, MICALL2, MICOS10-NBL1, MICU3, MIGA2, MINK1, MIPEP, MKNK1, MLKL, MLXIPL, MMP10, MMP14, MMP17, MMP19, MMP2, MMP23B, MMP7, MMP9, MPC2, MPP2, MPP3, MPZ, MRC2, MRGPRF, MRNIP, MROH7, MRPL17, MS4A8, MSANTD2, MSRB3, MSS51, MST1, MST1R, MT-ATP6, MT-ATP8, MT-ND2, MT1A, MTA1, MTHFS, MTMR11, MTSS2, MUC12, MUC20, MUC4, MUS81, MUSTN1, MUTYH, MXD3, MXRA8, MYBL2, MYH11, MYH3, MYL2, MYL3, MYL9, MYLK, MYO15A, MYO15B, MYO18A, MYO6, MYO9B, MYOCD, MYOF, MYOT, MYZAP, MZF1, N4BP2L1, NAA16, NAAA, NAALAD2, NAALADL1, NAALADL2, NAB2, NACAD, NADSYN1, NALF2, NAV1, NAV2, NBEAL2, NBL1, NBPF26, NBPF8, NCAM1, NCAPD3, NCKAP5L, NCS1, NDRG2, NDRG4, NDST2, NDUFC2, NECAB1, NECTIN3, NEIL1, NEK5, NETO2, NEURL1B, NEURL4, NEXN, NFASC, NFATC4, NFKBID, NFKBIZ, NGFR, NHS, NID1, NID2, NINL, NISCH, NKAIN1, NKD2, NKTR, NKX3-1, NLGN2, NLN, NLRC5, NLRP1, NME1, NME2, NNAT, NOD1, NOSTRIN, NOTCH1, NOTCH4, NOVA1, NPEPL1, NPHP3, NPIPA1, NPIPA3, NPIPA5, NPIPB11, NPIPB3, NPIPB4, NPIPB5, NPM1, NPPA, NPR1, NPR2, NPTX2, NPY, NPY4R, NR1D1, NR2F1, NR4A1, NRBP2, NRG1, NRG2, NRP2, NRXN3, NSMCE1, NSMF, NT5DC2, NT5E, NTF3, NTF4, NTRK1, NTRK3, NUCB2, NUDT4B, NUDT8, NUMBL, NUP210, NWD1, NXF1, NXPH4, NYAP1, NYNRIN, OAS2, OBSCN, OCIAD2, OCLN, ODF2L, OGN, OGT, OLA1, OLFML2A, OR51C1, OR51E1, OR51E2, OSBPL3, OSBPL7, OSR1, OSR2, OTX1, OVCH2, OXER1, P2RX1, P2RX2, P3H3, P4HB, PABPC1, PABPC1L, PABPC1L2B, PACS2, PAFAH1B3, PAGE4, PAICS, PALLD, PALM3, PAMR1, PAN2, PAPLN, PAPSS1, PARP3, PARP6, PAXBP1, PBX4, PCBP4, PCCB, PCDH7, PCDHB2, PCLAF, PCOLCE, PCOLCE2, PCP4, PCP4L1, PCSK6, PDE1B, PDE1C, PDE2A, PDE4A, PDE4C, PDE5A, PDE7B, PDE8A, PDGFRA, PDGFRB, PDIA3, PDIA4, PDIA5, PDIA6, PDK4, PDLIM1, PDLIM4, PDLIM5, PDLIM7, PDPN, PDZRN4, PEAK1, PEAR1, PENK, PER1, PEX10, PGA3, PGA4, PGAP4, PGF, PGGHG, PGM5, PGR, PHC1, PHF11, PHF19, PHGR1, PHLDA3, PHLDB1, PHLDB2, PHYHD1, PHYHIP, PHYHIPL, PHYKPL, PI16, PIANP, PID1, PIDD1, PIEZO2, PIGL, PIGM, PIGR, PIGY, PIK3R1, PILRB, PINLYP, PIP5KL1, PITPNM1, PITPNM2, PITX1, PJVK, PKD1, PKDCC, PKIB, PKMYT1, PLA1A, PLA2G12A, PLA2G2A, PLA2G2C, PLA2G4B, PLA2G6, PLA2G7, PLAC9, PLAGL1, PLCD3, PLCD4, PLCE1, PLCG1, PLCH2, PLEKHG2, PLEKHG3, PLEKHG5, PLEKHH2, PLEKHO1, PLGLB1, PLIN4, PLIN5, PLK2, PLK3, PLLP, PLP1, PLP2, PLPP3, PLPP6, PLPP7, PLSCR4, PLXDC1, PLXNA2, PLXNB1, PLXND1, PMEPA1, PMFBP1, PMP22, PNCK, PNISR, PNMT, PNN, PODN, PODXL2, POGZ, POLM, POMC, PON3, POPDC2, POU2AF3, POU5F1, POU6F1, PPARGC1A, PPIB, PPM1E, PPM1H, PPP1R12B, PPP1R12C, PPP1R14A, PPP1R14B, PPP1R18, PPP1R1A, PPP1R1B, PPP1R3C, PPP1R3E, PPP1R3F, PPP3CA, PPWD1, PRAC1, PRAC2, PRAM1, PRCD, PRDM11, PRDM5, PRDM8, PRDX4, PRELP, PRICKLE2, PRICKLE4, PRIMA1, PRKCA, PRODH, PROK1, PRPF3, PRPF40B, PRR15L, PRR36, PRRT1, PRRT2, PRRX1, PRRX2, PRSS1, PRSS2, PRSS50, PRSS53, PRSS8, PRTFDC1, PSAT1, PTGDS, PTGER2, PTGIS, PTGS2, PTH1R, PTN, PTPRN2, PTPRU, PTPRZ1, PTRHD1, PYCR1, PYGM, QPRT, QSOX1, RAB11A, RAB17, RAB31, RAB34, RAB39B, RAB3B, RAB3D, RAB3IL1, RAB3IP, RAB40A, RAB7B, RAB9B, RABL2A, RAC3, RAD52, RAMACL, RAP1GAP, RAPGEF3, RAPGEFL1, RARG, RARRES1, RARRES2, RASA4, RASA4B, RASD2, RASGRF2, RASGRP2, RASIP1, RASL12, RASSF4, RASSF5, RBFOX3, RBM19, RBM33, RBM38, RBM5, RBM6, RBMS1, RBMS2, RBMS3, RBP1, RBP4, RBPMS, RBPMS2, RCAN2, RCN3, RDH10, RDH11, RDH5, REC8, REEP2, REG1A, REM1, REPS2, RERG, REV3L, RGL3, RGMA, RGN, RGS10, RGS9, RHBDF1, RHEX, RHOB, RHOBTB1, RHOJ, RHOT2, RHPN2, RIC3, RIMKLB, RIN1, RIN3, RIPK3, RIPOR2, RIPOR3, RND2, RND3, RNF112, RNF152, RNF157, RNF166, RNF175, RNF207, RNF212, RNF217, RNF39, RNPC3, ROBO3, ROBO4, ROR2, RPL17-C18orf32, RPL22L1, RPL36, RPL39, RPL41, RPN1, RPN2, RPRM, RPS6KL1, RRAD, RRAS, RRM2, RSKR, RSPO1, RSPO3, RSRP1, RTEL1, RTL5, RTN1, RUFY3, RUSC2, RXRB, S100A14, S100A16, S100A4, S100A6, S100A8, S100A9, S100B, S100P, S1PR3, SALL3, SALL4, SAMD11, SAMD13, SAMD14, SAMD4A, SAMD5, SAP25, SAPCD1, SAPCD2, SBF1, SBK1, SBSPON, SC5D, SCARA3, SCARA5, SCARF1, SCARF2, SCART1, SCD, SCGB1A1, SCGB3A1, SCHIP1, SCML1, SCN4B, SCN7A, SCNN1A, SCNN1B, SCNN1D, SCNN1G, SDHAF3, SDK1, SEC11C, SEC14L2, SEC23B, SEC31B, SEC61A2, SEL1L, SEL1L3, SELENOM, SEMA3B, SEMA6C, SEMA6D, SEMG1, SERINC5, SERP2, SERPINA11, SERPINA5, SERPINB1, SERPINB11, SERPINB5, SERPINB9, SERPINF1, SERPINF2, SERPING1, SERTM2, SEZ6L2, SFI1, SFRP5, SFTPA2, SFXN3, SGCA, SGIP1, SGK1, SGK2, SGSM2, SH3BP1, SH3PXD2A, SH3PXD2B, SH3RF1, SHANK3, SHE, SHF, SHFL, SHISAL1, SIK1, SIL1, SIM2, SIN3B, SIX2, SLC12A2, SLC12A4, SLC12A8, SLC13A3, SLC14A1, SLC16A2, SLC16A3, SLC16A5, SLC17A5, SLC17A9, SLC18A2, SLC19A1, SLC22A17, SLC23A3, SLC25A10, SLC25A27, SLC25A28, SLC25A29, SLC25A34, SLC26A2, SLC26A6, SLC27A2, SLC2A12, SLC2A4, SLC2A5, SLC2A9, SLC30A4, SLC35A3, SLC35E1, SLC35F2, SLC38A5, SLC39A13, SLC39A6, SLC39A7, SLC43A1, SLC43A3, SLC44A4, SLC45A3, SLC47A1, SLC49A3, SLC4A11, SLC4A4, SLC6A11, SLC6A16, SLC6A6, SLC7A6, SLC9A2, SLC9A7, SLCO2A1, SLCO3A1, SLCO4A1, SLFN11, SLFN12, SLFN13, SLIT1, SLIT2, SLIT3, SLX1B, SMAD3, SMAD6, SMARCD3, SMC5, SMCO4, SMIM10, SMIM10L2B, SMIM14, SMIM22, SMIM31, SMIM5, SMKR1, SMOC1, SMPDL3B, SMS, SMTN, SMTNL2, SNAI2, SNAP25, SNCG, SND1, SNED1, SNPH, SNRNP70, SOAT1, SOBP, SORBS1, SORCS2, SOWAHB, SOX10, SOX13, SOX15, SOX18, SOX4, SP140L, SPACA6, SPAG8, SPAG9, SPARCL1, SPART, SPATA18, SPATA32, SPATA6, SPDEF, SPEG, SPG7, SPINT2, SPMIP5, SPNS2, SPOCK1, SPON1, SPON2, SPPL2B, SPRR3, SPRY2, SPTBN2, SPTBN5, SRD5A2, SRD5A3, SRPK3, SRPRB, SRPX, SRPX2, SRRM2, SRRM3, SRSF11, SSR1, ST14, ST3GAL1, ST3GAL5, ST6GALNAC1, ST6GALNAC2, ST6GALNAC4, STAB1, STAC, STAC2, STAG3, STARD4, STARD5, STARD8, STARD9, STAT2, STAT6, STEAP1, STEAP2, STEAP4, STING1, STK11IP, STK33, STK36, STOM, STOX2, STT3A, STUM, STX16, STX19, STX1A, STX2, SUGP2, SULT1A3, SULT1A4, SUPT7L, SV2A, SVIL, SYDE1, SYNE1, SYNGAP1, SYNGR1, SYNGR2, SYNM, SYNPO, SYNPO2, SYT8, SYTL4, SZT2, TACSTD2, TAF1C, TAGLN, TAMALIN, TBC1D2B, TBC1D3L, TBX19, TBX2, TBX4, TCAP, TCEAL2, TCEAL7, TCERG1, TCF21, TCF7L1, TCIRG1, TDRD1, TDRD10, TEAD3, TENT4A, TENT5B, TEPSIN, TF, TFCP2L1, TFF3, TFPI, TGFB1I1, TGFB3, TGFBR2, TGFBR3, TGM1, TGM3, TGM4, THBS3, THBS4, THOC1, TIMP2, TIMP3, TIMP4, TINAGL1, TJAP1, TK1, TLCD1, TLDC2, TLE2, TLR2, TM7SF2, TM9SF2, TM9SF3, TMC5, TMCO1, TMED10, TMED2, TMED3, TMED9, TMEFF2, TMEM100, TMEM125, TMEM132A, TMEM132C, TMEM135, TMEM150C, TMEM176A, TMEM192, TMEM200B, TMEM238, TMEM240, TMEM254, TMEM255B, TMEM256, TMEM259, TMEM33, TMEM35A, TMEM40, TMEM45B, TMEM63A, TMEM86B, TMEM87A, TMEM87B, TMEM88, TMEM91, TMEM97, TMLHE, TMPRSS2, TMSB15A, TMTC4, TNFAIP2, TNFRSF10B, TNFRSF10D, TNFRSF25, TNFRSF6B, TNNC1, TNNC2, TNNT2, TNNT3, TNRC6A, TNS1, TNS2, TNS4, TNXB, TOP2A, TOP3B, TOX2, TOX3, TP63, TPCN1, TPCN2, TPD52, TPM1, TPM2, TPSAB1, TPSB2, TPX2, TRABD2B, TRAF1, TRAF5, TRANK1, TRIB1, TRIB2, TRIB3, TRIM17, TRIM22, TRIM29, TRIM3, TRIM36, TRIM45, TRIM47, TRIM73, TRIP10, TRIP6, TRIQK, TRMU, TRNP1, TRO, TRPC1, TRPC4, TRPM4, TRPM8, TRPV4, TSC22D3, TSHZ3, TSLP, TSNAXIP1, TSPAN1, TSPAN13, TSPAN18, TSPAN4, TSPAN8, TSPOAP1, TSPYL2, TTC14, TTC21A, TTC28, TTLL3, TTLL4, TUB, TUBB2A, TUBB4B, TUBE1, TUBG2, TUBGCP6, TUSC3, TVP23A, TWIST1, TWIST2, TYK2, U2AF1L4, UAP1, UBA7, UBAP1L, UBD, UBE2C, UBE2N, UBXN11, UCHL1, UCKL1, UCN2, UGDH, ULK1, UNC13D, UNC5B, UPK3BL1, UPP1, UQCC3, USF1, USHBP1, USP2, USP35, UTRN, VAMP1, VAMP5, VAV3, VCL, VEGFA, VGLL3, VILL, VIM, VIPR2, VIT, VSIR, VSTM2L, VSTM4, VWA5A, VWCE, VXN, WDR19, WDR27, WDR59, WDR86, WDR90, WDR91, WFDC1, WFDC2, WHRN, WIF1, WNT2, WNT2B, WNT6, WSB1, WSCD2, WWC1, XAF1, XRCC3, YJEFN3, YJU2B, YWHAE, ZBTB10, ZBTB17, ZBTB42, ZBTB47, ZC3H12A, ZCCHC24, ZDHHC9, ZEB1, ZEB2, ZFC3H1, ZFP36L1, ZFP36L2, ZGLP1, ZMAT1, ZMPSTE24, ZNF10, ZNF154, ZNF169, ZNF185, ZNF208, ZNF217, ZNF219, ZNF224, ZNF251, ZNF266, ZNF276, ZNF333, ZNF334, ZNF337, ZNF350, ZNF354B, ZNF423, ZNF439, ZNF516, ZNF540, ZNF596, ZNF600, ZNF655, ZNF662, ZNF692, ZNF700, ZNF711, ZNF783, ZNF789, ZNF83, ZNF90, ZP3, ZRANB2, ZSWIM8, ZWINT, ZYX, ZZEF1
Column: Table2.XLSX-table_degenes_OE-Gene_Symbol
Caption: Click here for additional data file

Genes (12): ANTKMT, CFAP65, DCXR, H2AJ, HPN, IGF2, MCRIP2, MIF, RHPN1, SCAND1, SLC25A10, ZNF593
Column: Table4.XLSX-lasso_gene-lasso_gene
Caption: Click here for additional data file

Genes (183): ABCC12, ACTL10, ACTL6B, ACY3, ALB, ANTKMT, ARHGDIG, ATOH1, ATP5F1D, AZU1, BARHL1, BBOX1, BRSK2, C19orf81, C6orf15, CA6, CACNA1S, CALML5, CARD18, CCDC78, CCDC85B, CCER2, CCL25, CDK5R2, CEL, CELA3B, CERS1, CFAP65, CFC1, CGA, CHAT, CHGB, CLCA1, COL9A2, COMTD1, COX6A2, COX7B2, CPLX2, CPNE7, CRYBA2, CRYBA4, CST1, CST2, CST4, CTAG2, DAPL1, DBH, DCXR, DEFA5, DEFA6, DGKK, DKK4, DLL3, DLX2, DRGX, ECEL1, ETV4, F12, FABP5, FBLL1, FEV, FEZF2, FGB, FGF19, FGF3, FNDC10, GBX2, GC, GLRA3, GNG13, GNMT, GTSF1, H2AJ, HAGHL, HBQ1, HES4, HMX1, HPN, HSF4, HTR3C, IGF2, IGSF21, IRS4, KIR2DL1, KISS1R, KRT20, LCN1, LIPC, LIPF, LRRC26, LRTM1, LY6G6C, LY6K, LY6L, MAGEA1, MAGEA4, MAGEC1, MAGEC2, MATK, MC4R, MCRIP2, MESP1, MIF, MMP26, MPPED1, MRPL12, MRPL41, MT4, MYOG, MZT2B, NDUFA13, NETO1, NICOL1, NME3, NOTUM, NPW, NPY, NUDT8, OBP2A, OBP2B, PCSK1N, PDE6H, PDIA2, PHGR1, PIP, PNMA5, PRDM9, PRR4, PRR7, PRSS56, RAB26, RAC3, REX1BD, RGS11, RHPN1, RLN1, ROMO1, RPRML, SCAND1, SCGN, SCRT1, SERHL2, SGCZ, SHISA8, SHISAL2B, SLC18A3, SLC22A31, SLC25A10, SLC6A18, SLC6A19, SLC6A3, SLPI, SLURP1, SMIM1, SMIM22, SPAG17, SPINK1, SPON2, SPZ1, SST, ST18, STRIT1, SYCE1L, TAC3, TBX10, TFF3, TG, TGM3, THRSP, TLCD3B, TMEM160, TMEM238, TMEM74B, TTR, TUNAR, UCN, UCN3, UNC5A, UQCC3, VPREB1, VTN, WFDC5, ZNF593
Column: Table5.XLSX-boruta-Unnamed_0
Caption: Click here for additional data file

Paper: PMC9081437
